Paper: PMC5240108 (part 2 of 2)
Source: Rummagene, which extracts columns of genes from supplementary tables. Genes are given as human symbols even where the study used another organism, and not in the table's order.

Column: srep40599-s3.xls-atRA_E_c-Unnamed_1
Caption: Supplementary Dataset 2
Genes (984): CD300E, BAALC, FAM20C, FCGR3A, WIPI1, RGS2, NPM1, MAFF, CCL18, NEMP1, VDR, SLC22A1, CCDC28A, LAMTOR2, CARD6, RASGRP1, UBL7, SLC7A11, KIFC3, POLR1C, CD84, DDAH2, IL21R, DGAT2, GGA2, WIPI2, LAMB3, IFNG, TRIM36, IMP4, PHF23, PNKD, NIFK, LMNA, GJA3, P2RX4, PLAGL1, P2RX7, NOP16, PXN, MCM5, RRP1, NKX3-1, CDKN2B, CASP1, FCHO2, SNX18, GLIPR1, TOMM70, STOM, SLC9A6, FOXP1, XKR8, IL1A, CD300LB, CAPN2, GPR171, FOS, AGRN, BANP, MMP19, TMCC3, CFLAR, SSH2, GCLM, TBL2, PSAP, CTSH, FKBP5, TTC32, USP36, SFR1, CD300C, PDE6D, TNFSF14, ZNF316, MAMLD1, ISOC1, ZNF319, PDE4A, ZNG1B, VAMP8, SLC11A1, DOK1, SRC, NRP2, DUSP4, MYO1E, CAPN1, CTSD, SLC25A32, DENND4A, PRDX1, DNAJC3, LRRC25, CYB561A3, FYB1, IL36RN, ST6GALNAC4, DLL1, ASAH1, RHOF, ETS1, GCKR, ICOSLG, TMEM88, TAF9, CD58, C1orf162, ARID1A, SCARF1, TTC39A, MAP3K4, RTP4, ENG, PITPNC1, NDE1, MAN1A1, EBF1, WIZ, LRPPRC, CLN3, STK26, VCAN, IL6R, NOP56, GBP1, ENGASE, RPIA, LRG1, TRIP10, TMEM41B, PRKCB, PLXND1, HSH2D, AGPAT1, MMP10, SLC16A7, HPSE, ETV3, CMIP, C11orf24, ZC3HAV1, IL17RA, UTP4, CXCL2, FEZ1, EPAS1, PCK2, EBI3, SERTAD2, NT5C3A, SLC9A1, IFIT3, GRWD1, IL23A, AMIGO2, TNFRSF18, CDC42EP3, ISG15, NOB1, CCT2, IRAK4, SPTBN5, MOB3C, NCKAP5L, NBPF9, NUMA1, PTPN9, ACAP2, SOWAHC, ARHGAP18, SMG7, LAMP3, CSF1, SLC16A6, VEGFB, HCAR3, CAMK1G, CD55, DOLK, CEBPZ, PAPSS2, TMEM158, CCDC71L, MFSD2A, CCL19, ZNF385A, PLA2G7, ENPP4, IL27, GUSB, SLC5A3, PLK3, NRARP, DDX28, NHERF1, SAMD9L, SRGN, DNPEP, APAF1, BATF3, NIPA1, TNFRSF4, RCC2, UBE2D1, SRFBP1, HS6ST1, IL15RA, DNAJC2, TSC22D1, MSANTD3, IFI27, RND1, CSF3, LILRB3, MSC, CD226, LAD1, CLEC5A, PINK1, CCM2L, CLEC4E, KCNE5, PUM3, FAM186B, AHNAK, ADGRG3, TBC1D8, MRPS6, SLC16A10, SGK1, BOP1, ORAI1, SLC7A1, KCNJ2, CYB5R4, GALNT12, APOL1, GPR137B, TNFRSF9, APOL2, UCP2, AKAP13, CFP, HHLA2, MAPK6, HYCC1, SMAD3, ARHGAP30, B4GALT1, UBE2E1, HEBP1, PPP3CC, RESF1, KANK1, PCNX1, DHX58, MAP4K4, PIK3R1, STRIP2, XPO7, HSD17B11, MMP7, SH3PXD2B, DNAJB6, ZNF76, DENND6A, ASTL, IL36G, DNAAF1, SYN1, RGS1, PLBD2, TXNRD1, GPR84, TIPE2, MKNK2, CDA, RDX, MREG, LASP1, SH2D3C, NOP58, CYP3A5, ABCF1, CXCL10, SGPP2, PKIG, NCKAP1L, SPIN1, IER3, CCL23, LDLRAD3, RIT1, FES, KLF6, PNPLA6, MARCHF2, CLEC12A, OSGIN1, SINHCAF, NSMF, ULK1, ORM2, EDN1, PLEKHG2, PHF21A, PPRC1, LUZP1, UBAC1, UBTD2, E2F6, TNFRSF14, CD83, APOBR, VDAC1, MGLL, ANGPTL4, SLC16A3, FAM124A, TXNDC17, SDS, PKD2, MAP3K8, NDRG1, PCGF5, SEMA6B, THBD, BIRC3, CCR7, SNX10, PLEKHM3, RIPK2, MAD1L1, MYADM, ARL5B, TSEN34, C19orf38, DOT1L, BYSL, MYC, GNL3, SUSD1, B3GNT7, SOS2, PLCB3, SH3BP5L, LILRB1, CTSB, CHST15, BTG2, DNAJB4, EXOSC4, PLEKHF2, RASGRP2, MUCL1, CLMN, MAP3K14, ENPP2, HNMT, MS4A4A, TXN, MCTP2, ESF1, LRP1, CD163, ST8SIA4, SEMA7A, EGR2, CHI3L2, NUCB2, HIVEP3, CYP27A1, HTT, IFT57, TNFAIP2, KBTBD11, FSCN1, KLF9, BCL2L2, CDIPT, MRPS11, VPS13C, IFIT2, STAT5A, BCOR, BCL2L14, ATP2C1, TGFBI, FURIN, CCR1, MGAT4A, FLOT2, LMBRD1, EIF2S1, ADGRB1, ARMCX1, PABPC4, CCR2, NSMAF, MET, SPATC1, DENND1C, ATRN, FGD3, GEM, SLC26A4, C1orf21, FNBP4, C2CD4A, ADA, LDAF1, AGPAT2, IPMK, SIPA1, DHRS3, GSR, FH, TSHZ3, MRPS10, TRAF1, ZBTB32, DNAJB5, RIPK3, CD69, CMPK2, MRAS, KLF2, FPR2, TMEM205, TSPAN33, CD80, KDM6B, CPEB2, AEN, PLIN2, CIB1, EIF5AL1, AIF1, IL24, SLAMF7, LBR, REN, PHF10, SLC8B1, TSNARE1, BCL2, RSL1D1, GTPBP4, DOK3, TKTL1, CMTM7, TIMP2, EIF1B, CD86, GLIS3, MDFIC, TBXAS1, ALOX5, CDKN1A, APBB1IP, TMEM176B, PPTC7, SAV1, LMAN2L, KCNMB1, SIGLEC10, CTDSP2, ETV7, IRAK2, NID1, ALCAM, B3GALT6, RALGAPA2, NFAM1, SMOX, ZNF277, CSTF3, GIMAP7, SLC22A4, NIBAN1, ARRB2, GJB2, GBA1, OSGIN2, PXDC1, SMAD7, BOD1, ARRDC4, NR3C1, CD40, VAV3, NUP188, DDX56, S100A9, TREM1, PRR16, ZNF106, DCTN3, ELOA, TGM2, TLE3, MAPK7, VARS1, IRS2, AGFG1, SOS1, IPO5, C17orf107, MYO1F, KLF4, SQSTM1, EXTL3, CUL4A, SEMA4B, ZDHHC7, PDGFRL, DYSF, TCIRG1, FMNL3, WAS, RASSF5, EIF5A, C1QBP, BCAT1, PEX2, DUSP10, CEBPA, CDK4, YIPF1, ALOX5AP, OTUD4, IL10RB, PRDX6, B3GNT2, APH1B, RIOX1, ZDHHC20, VEGFA, LIN54, PAXIP1, PTGER4, NOP2, MPP1, SPAG9, RGS16, RPUSD4, HMGN2, RASGEF1B, CASP5, LRIG1, SLC44A1, MYO10, LSG1, REL, F3, EML3, CCL4L1, CTSV, PIEZO1, INSIG1, USF1, DOCK10, PLAT, ID2, HBEGF, P2RY6, ECH1, TSR1, SERPINB7, PHACTR1, KMO, YRDC, C22orf42, CCL3, CD300A, PPP1R21, CCL5, CSF1R, LDLRAD4, LILRA2, CD14, RAPGEF2, MAN2A2, APBB3, GMPR2, SRM, PLIN3, CYB5B, ZCCHC14, TNPO1, DAGLA, BCAP29, ACER3, PMAIP1, DRAM2, PDE4D, PPP2R5D, FAM20A, VPS53, NXT2, AP1S1, MAN2B2, MPG, NOP14, SLA, INHBA, PRMT5, CTSL, NIP7, PPM1M, UNC13D, TNFSF9, MYPOP, THEMIS2, ATG2A, SGTB, TRMT10C, EIF4ENIF1, EPOP, CPM, TEX10, GLA, RNPEP, CYBC1, LHFPL2, TJP2, RDH11, GPR65, CEMIP, LILRA6, LYSMD2, SSBP3, FNDC3A, TTLL4, HK3, GNAI2, CUEDC2, ADAM17, TMEM123, ATP13A2, HSPD1, PWP1, FNBP1, PHC2, MCOLN2, RGS19, GZMB, MEGF9, POLR3D, ABCE1, SYK, PES1, ATP2A3, NR1D1, ACSS2, IL20, CPXM1, DNTTIP2, ARNT, PI3, INF2, TMEM71, ISG20, WDR4, CLINT1, LRRC32, LILRA1, RASA2, SNTB1, NOL6, G3BP1, NCF2, STARD7, ORM1, NEURL3, ASAP1, GABARAPL1, PRXL2C, CCRL2, RAB20, SLC35D2, NPL, DPYSL3, LTA, MNDA, ZNF267, RAB13, CXCL8, ASCL2, BEST1, VIM, OLIG1, ALKBH7, MARCHF1, MTSS1, ARL6IP5, CALCOCO1, DOCK4, TENT4A, H1-0, DENND10, RSAD2, GAL3ST2, STK17B, MRPL14, TRAF4, QSOX1, C1orf216, HSPE1, SPATA13, ABCC1, ETV3L, FOSL1, MCEMP1, GK5, OGFRL1, HCFC1, OSTF1, SDSL, CXCL9, SYNGAP1, MAST3, CLUH, WDR43, OLR1, NOSIP, NOLC1, SIAH2, GPATCH4, NBN, NSUN2, MMP1, CHP1, TGFBR2, IFIH1, C5AR1, CCL24, ATP1B1, ABTB2, GSKIP, SASH1, IL19, RRAD, C1QTNF1, AP2S1, BCL2L1, SVIL, NLRC4, AMPD2, PPCDC, FCAMR, SMYD5, TMEM255A, DNASE2, CLIC2, HTR7, RAB12, SPINK1, AHRR, CDKN2D, POLR2G, FBP1, PMP22, PECAM1, CD93, CASP3, LSS, PPIF, CCL3L3, ARID3A, CFAP46, SGF29, MOSPD2, PHLDA2, TWF2, HSPA9, CYP7B1, MILR1, POLR3C, NLN, TLR1, RAB34, GTF3C6, TNF, TBC1D14, CXCL1, IFT52, GIT1, ADAM19, ARHGEF3, FNDC4, ATF7IP, PAK1IP1, SAMTOR, OSCAR, F8A1, CRIM1, MAVS, LONRF3, NFKBID, MGAT5, RFLNB, CAMKK2, CDYL2, KDM2B, ERGIC1, FCGR1A, PIK3CG, ADPRS, NAA15, ABHD17C, TCN2, TBC1D9, DNAJC4, ZNF146, SLC38A5, IRF2, SLC1A5, FFAR3, TIMP1, PITPNM1, HSPB1, DDX21, P2RY2, FCER1G, WNT5B, NEU4, SLC49A4, HEXB, MAPK13, LPCAT2, DUSP3, MAF, GPR31, CTNNBL1, LILRA4, NR4A2, MPC1, CORO1B, ZBTB10, CD82, NAT10, PCTP, NR4A3, HRH2, CCL4, USB1, TMEM140, NCR3LG1, MRPL15, UBXN2B, RASD1, TAF12, MARCO, TCERG1, NPC2, SEC62, ARHGAP31, STK24, RPS6KA1, APPL2, IRF1, ADPRH, GCLC, SLC16A1, CCL1, GRK6, EIF2A, GADD45G, SMPDL3A, PIGS, LIPN, ST3GAL4, ACVR1B, IDO1, NEDD4, COL7A1, SESN2, JADE2, WSB1, CKB, NAGA, ITGAM, CLCF1, NOCT, RAP2C, PTX3, NFKB1, ATP2B1, HES4, MTHFS, GNL2, ACKR3, FLNB, TFRC, PNPT1, MGAM, PLPPR2, PCID2, SPAST, PTGES, CXCL11, LAIR2, RAB11B, MBOAT7, CEP135, PDE7A, NRP1, HMGCS1, IL6, ARSA, GGH, DUS3L, DUSP2, EPM2AIP1, NCF1, NRIP1, HCAR2, NIPAL4, PRKACA, NDUFA2, PYGL, TNFAIP8, PRMT2IP, GPR68, GLS, CSF2, IRF8, FKBP15, SLC1A3, PNO1, EIF3B, HPD, ACSL3, NCK2, SASH3, ZC3H12C, ZNF366, SRI, USP12, ADAP1, CDK5RAP2, IL12B, PTGIR, PDGFB, SOAT1, CLEC2D, DGCR2, PTMS, APLP2, CCDC69, IL15, PKN1, KLHL21, PLEK, PTPA, TASOR2, AP2A1, APOBEC3A, DIMT1, PDSS1, ADGRE3, LILRA5, HMOX1, HMGB2, PELI1, GALNT2, MAPK14, SMN1, RHOQ, RRN3, RGL1, SLC39A1, NDP, AK4, VAT1, SLC43A3, MARCHF3, CCL22, MYLIP, PPP1R17, DUSP5

Column: srep40599-s3.xls-VitD_A_f-Genes_significantly_regulated_by_vitD_during_A_fumigatus_challenge
Caption: Supplementary Dataset 2
Genes (297): P2RY1, BMP6, SMIM3, ZCCHC2, SLC37A2, TASL, FOXP4, SLC49A4, CALHM2, KLHDC8B, RGL1, NXT1, LMTK2, PPP3CA, THEMIS2, HAUS8, TFPI, INSR, CKB, LAMP3, IL36G, EXTL3, LAMB3, TMCC1, HIF1A, IL1R1, EMP3, FUCA1, PDK4, GPRIN3, AGPAT4, LRRC25, NUMBL, SLC5A3, EBI3, TSC22D1, APBB1IP, TREM1, PDGFA, EDN1, MFSD2A, RHOBTB2, ZBTB7B, APBB1, ITGB8, H1-10, FN1, GASK1B, MCEMP1, CARD16, ACVR1B, LY6E, OAS1, PPP1R3D, TPSAB1, HBEGF, SNCA, LPAR6, MYO18A, ITGA5, HELZ2, ARHGAP25, INF2, CCL22, IL18BP, MAPK7, HMGB2, APOE, CASP9, FRAT1, FFAR2, SH3PXD2B, PHF10, SNTB1, PTPN1, NID1, SMPDL3A, INTS6L, TSPAN33, NRP2, APOO, PMEPA1, GPR84, CA2, MYO1E, ECE1, STK26, DENND5A, HSPBAP1, ALOX5, SYNJ2, SRGN, CASS4, DCSTAMP, PPBP, GEM, SLAMF8, ARC, SAT1, HTRA1, MMP19, SERPINB1, FMNL2, CYP24A1, EDNRB, SPTBN1, CRISPLD2, QPCT, ELOVL7, GPR183, SFI1, C2CD5, FNDC4, OLR1, RSPH3, TNFAIP6, TINAGL1, FCER2, DNAH17, ADAMTSL4, MAP3K4, SMPD1, GAPT, HIC1, TFPI2, SERPINB6, LGALS9, MYO10, COX5A, CD163, GTF3A, B3GNT8, SLC11A1, MELTF, OR8G5, TNFRSF4, CCL2, ARHGAP22, HEY1, ATP8B4, SRA1, GCKR, CLCF1, PRNP, CLIP2, CD38, NOD2, NDUFA2, CD300LF, TNFSF18, NIPAL4, CD180, MAPK13, RASAL1, CRLF2, PDE1B, TNIP3, TNFRSF18, MPZ, PTX3, JAKMIP2, THBS1, DHRS9, CYP4F11, PFKFB4, BATF, CD14, LRCH4, PFDN1, LRRC8A, CD22, CDA, PHLDA1, FLVCR2, DUSP2, PNPLA1, INPP4A, ORM1, H2AC25, CLMN, P2RY2, FABP4, TGIF2, UBASH3B, CD300LB, HK2, MS4A4A, FOXO3, WDSUB1, TSPAN3, PELI2, ITGAM, PHETA1, DYSF, CASP1, APBB3, LILRB5, FSCN1, TRAK1, LGALS9B, TKTL1, CMTM7, SAMHD1, EREG, LILRB4, UCHL1, SEMA3C, PGM2, IL7R, FGD3, HPCAL1, ABHD17C, CAMP, TRIM38, CCL24, ACP5, SEMA6B, FBP1, ABCG2, COL7A1, DTX4, ESPL1, NHERF1, CRADD, LRP12, OAS3, TMCO6, CD274, EFL1, G0S2, VAV1, JUNB, EGLN1, B3GNT2, FABP5, THBD, NUMA1, PLA2G15, MMP9, ADAM19, ADAMDEC1, LIF, GCLC, SLC26A6, AREG, MB21D2, OLFML2B, PTGIR, CMKLR1, RAB7B, TMEM45B, SYK, SOWAHC, FPR3, ENTPD7, SASH1, SYN1, FAM89B, PPP1R17, ACSL1, ATP6V0D2, BTBD19, CD36, OSM, PYCARD, SORBS3, CD2AP, VWA5A, PAPSS2, SPTBN5, CD101, HAMP, SFXN4, GATA2, CD84, MRC2, CD276, IL6, PDLIM4, MNMIP1, CLEC17A, ZNF41, LMNA, CDC42EP1, CYP1A1, CD93, TGFBI, SLC7A8, PRMT9, APOL6, COQ2, RAB42, SLC22A4, NRIP1, LMO2, EMP1, SULF2

Column: srep40599-s3.xls-VitD_A_f-Unnamed_1
Caption: Supplementary Dataset 2
Genes (296): FAM89B, MAPK7, MNMIP1, PPP3CA, P2RY1, DUSP2, CKB, TMCO6, COX5A, SPTBN5, CD38, OLR1, APBB3, MB21D2, CAMP, ELOVL7, OLFML2B, JUNB, PPBP, SLC49A4, MYO1E, OAS1, EMP3, SLAMF8, OR8G5, EBI3, PFDN1, APBB1IP, FCER2, CCL24, FPR3, TSPAN33, CCL22, SRA1, PYCARD, SYK, INTS6L, ABCG2, DENND5A, SLC7A8, SEMA3C, HEY1, TINAGL1, FRAT1, TFPI2, RSPH3, B3GNT8, CD163, SORBS3, LAMP3, MFSD2A, PPP1R3D, LMTK2, SPTBN1, RAB7B, BATF, ECE1, UCHL1, HPCAL1, CD84, TREM1, SFI1, CD22, CA2, PGM2, MYO10, SLC5A3, MMP9, LAMB3, DHRS9, TNIP3, SNTB1, GTF3A, PDGFA, SLC26A6, HMGB2, MCEMP1, GCKR, TFPI, AGPAT4, SLC22A4, PDE1B, GPRIN3, ATP8B4, IL7R, B3GNT2, ARC, SMPDL3A, JAKMIP2, PLA2G15, CD2AP, MYO18A, ADAM19, CD36, AREG, GPR183, FOXP4, TMEM45B, C2CD5, FOXO3, FNDC4, ATP6V0D2, DCSTAMP, GCLC, CYP4F11, INF2, CMTM7, TRAK1, ABHD17C, SH3PXD2B, NOD2, EDNRB, PRNP, LPAR6, SASH1, CYP1A1, UBASH3B, CLMN, TGIF2, ESPL1, OAS3, THBD, ITGAM, CD300LB, MRC2, GEM, TASL, MAP3K4, COL7A1, TNFRSF18, FMNL2, WDSUB1, TSC22D1, SLC11A1, ORM1, LMO2, CLIP2, CRLF2, SLC37A2, LMNA, CARD16, P2RY2, TRIM38, SMPD1, CLCF1, CD300LF, DNAH17, ARHGAP22, NID1, CCL2, TPSAB1, PHETA1, PHF10, PFKFB4, CRISPLD2, TNFSF18, ACVR1B, LRRC25, FABP5, FLVCR2, DYSF, FABP4, KLHDC8B, IL6, LRCH4, CD274, NHERF1, IL18BP, ITGA5, PDLIM4, CASS4, THEMIS2, SERPINB6, GAPT, NRIP1, STK26, CD180, LRRC8A, MPZ, CD276, LILRB4, FSCN1, BTBD19, ZCCHC2, SAT1, APOE, QPCT, SYNJ2, ARHGAP25, CALHM2, LIF, LRP12, FN1, SERPINB1, FFAR2, LGALS9, SYN1, EREG, GPR84, H1-10, THBS1, EDN1, PAPSS2, NUMBL, HIF1A, ENTPD7, HK2, ADAMTSL4, OSM, BMP6, MAPK13, CYP24A1, TSPAN3, PTPN1, SFXN4, ZNF41, APBB1, CDC42EP1, RASAL1, CRADD, ZBTB7B, H2AC25, RHOBTB2, SULF2, COQ2, MMP19, NUMA1, CLEC17A, FUCA1, CD93, IL1R1, MELTF, HAMP, FBP1, NIPAL4, PNPLA1, LGALS9B, PDK4, ITGB8, PELI2, TMCC1, PHLDA1, RAB42, VWA5A, PTX3, PPP1R17, ALOX5, HAUS8, APOO, INPP4A, CASP9, PTGIR, ADAMDEC1, HBEGF, SEMA6B, TKTL1, ACP5, PMEPA1, NDUFA2, GASK1B, CD14, FGD3, CASP1, GATA2, APOL6, TNFRSF4, EGLN1, NRP2, PRMT9, TNFAIP6, HIC1, TGFBI, SOWAHC, SNCA, CDA, MS4A4A, LY6E, EXTL3, SAMHD1, G0S2, SMIM3, HTRA1, IL36G, CMKLR1, HELZ2, VAV1, SRGN, INSR, ACSL1, CD101, LILRB5, HSPBAP1, EMP1, DTX4, RGL1, NXT1

Column: srep40599-s3.xls-VitD_C_a-Genes_significantly_regulated_by_vitD_during_C_albicans_challenge
Caption: Supplementary Dataset 2
Genes (256): PCID2, HMGB2, DHRS9, TGFBI, FUCA1, MELTF, STEAP4, ECE1, KIAA0319L, SRA1, ICOSLG, MYO18A, SEMA6B, ADAM9, PDLIM4, DYNLT5, CYP24A1, DYSF, CCNA1, ITGAM, SLC26A6, BATF, CYP27A1, IL12A, EFL1, IL12B, PFDN1, CDA, SCIMP, RAB7B, MCEMP1, HS6ST1, BTBD19, AVPI1, CASP9, HBEGF, IL2RA, FOXP4, CRISPLD2, GAPT, LAD1, FOSL2, INF2, TNFSF9, CD38, LRRC25, SNAI3, TREM1, CPNE8, NDUFA2, CLDN1, ENTPD7, ADAMDEC1, TRIM38, TEX14, PTGIR, MAPK13, LTA, SLC25A28, NRIP1, PYCARD, CLMN, CASS4, CMKLR1, TSC22D1, NQO1, FBP1, NMB, SEMA4B, CD5, SLC35H1, PLIN2, CRLF2, DTX4, HNF1B, PLXND1, CAMP, PSTPIP2, QSOX1, CCL1, SEMA3C, TMCC1, TNFRSF21, CCDC69, SFXN4, FLVCR2, ACSL3, PNPLA1, SMPDL3A, HIF1A, SPMIP3, MYEOV, TNFRSF4, OLR1, SUCNR1, PTGES, CA2, PLCB3, CD300LF, LRCH4, SPTBN5, MAP3K4, TFPI2, PPP3CA, TBC1D13, LPAR6, OSM, MAPKAPK2, FPR3, VMO1, GTF3A, DPYSL2, ANGPTL4, PRNP, WIPI1, GPR35, HK2, MMP9, COQ2, ACVR1B, APBB1IP, SMIM3, LILRB4, B3GNT2, SMARCA5, CDK4, GPCPD1, FRAT2, TUBB, MAPK7, THEMIS2, CEMIP, CD1C, FN1, POU2F2, PMEPA1, MRC2, TNFRSF18, PIR, NCOR2, TSPAN33, METRNL, NID1, GPR157, NEURL3, SORL1, ORM1, IFNA14, GSN, IGFBP4, SLC11A1, TKTL1, GPR65, CDKN2B, CD276, SLC25A37, HPCAL1, FSCN1, GCLC, GPR84, LMNA, CSF2, SLC2A14, NCOA2, SLAMF8, IL7R, CD14, AHNAK, DDIT4, FGD3, SYN1, ABHD17C, WDR55, ALOX5, CYB5R1, FCER2, PFKFB4, TGFA, EBI3, INTS6L, SLC22A4, NUMA1, CKB, ST3GAL5, CLEC4A, APOO, SULF2, CCL24, FOXO3, SIGLEC12, PTPN1, SLC37A2, MMP19, ZBTB7B, TMCO6, BMP6, CEBPB, TSPAN3, C1QA, SOAT1, GMPR, ZER1, SLC49A4, SEMA7A, RELT, RRAD, EXTL3, NEK6, G0S2, ZNF319, PPA1, KLHDC8B, LMTK2, MS4A6A, ADAM19, RHOH, EDN1, CUL4A, THBD, APBB3, ELOVL3, TGM2, TRAK1, NCK2, GPR137B, MAPRE2, COX5A, NEXN, FFAR2, PAPSS2, VAV1, SRGN, NOD2, COL7A1, DAGLA, LAMB3, GPAT3, CRIM1, PRKCB, LRRC8A, RBKS, FAM20A, COL4A2, DNASE2, MYO1E, RAB20, CD93, CCL13, CXCL9, DCSTAMP, GEM, NIPAL4, SH3PXD2B, UBAC2, CALHM2, NHERF1

Column: srep40599-s3.xls-VitD_C_a-Unnamed_1
Caption: Supplementary Dataset 2
Genes (254): SYN1, AVPI1, COX5A, CYB5R1, EXTL3, POU2F2, LTA, CEMIP, GPR137B, IGFBP4, SLC35H1, LPAR6, LMTK2, HK2, RAB7B, COQ2, SEMA6B, APBB3, FN1, SLC22A4, PYCARD, C1QA, NMB, FOXP4, CD93, MAP3K4, GPCPD1, CD276, EBI3, ENTPD7, CALHM2, NID1, QSOX1, ST3GAL5, DDIT4, SRA1, GPR157, TBC1D13, ZNF319, CCL1, IL7R, SUCNR1, HBEGF, FOXO3, CXCL9, SLC37A2, WIPI1, MCEMP1, APBB1IP, PPP3CA, SEMA7A, CLMN, LAD1, CSF2, SEMA3C, CCDC69, OSM, TNFSF9, SLC2A14, GPR65, MRC2, SLC26A6, LRRC8A, NUMA1, CDK4, LMNA, PDLIM4, PTGIR, DCSTAMP, RELT, SRGN, THBD, TMCC1, CCL24, IL2RA, MAPK7, MMP19, COL7A1, TNFRSF21, HS6ST1, SORL1, TEX14, CCL13, SH3PXD2B, PCID2, ECE1, SLC49A4, SOAT1, SFXN4, FGD3, CD5, SLC11A1, FOSL2, ZBTB7B, EDN1, SEMA4B, CYP27A1, APOO, BMP6, ADAM9, ACSL3, FSCN1, G0S2, IL12B, ADAM19, FRAT2, PLCB3, PFDN1, TFPI2, NIPAL4, MYO18A, VMO1, PRKCB, GSN, PLXND1, IL12A, BTBD19, GTF3A, SLC25A28, FLVCR2, CEBPB, PNPLA1, RAB20, UBAC2, CPNE8, NEK6, SIGLEC12, RHOH, PRNP, CRISPLD2, FBP1, NQO1, DPYSL2, NOD2, MMP9, SMPDL3A, CLEC4A, TRIM38, TNFRSF4, CD14, ACVR1B, SMIM3, THEMIS2, CUL4A, KIAA0319L, TUBB, RRAD, CKB, SNAI3, TGM2, IFNA14, ADAMDEC1, FFAR2, NEXN, B3GNT2, SCIMP, STEAP4, INF2, GAPT, GEM, WDR55, NDUFA2, FAM20A, ABHD17C, BATF, ELOVL3, DAGLA, AHNAK, PTPN1, CRIM1, NHERF1, FPR3, RBKS, CD38, SLAMF8, CLDN1, MAPRE2, CASP9, CMKLR1, ZER1, ANGPTL4, GMPR, NEURL3, KLHDC8B, COL4A2, LAMB3, SPTBN5, PTGES, MAPKAPK2, GCLC, OLR1, TGFBI, DTX4, PFKFB4, PPA1, PMEPA1, CRLF2, SPMIP3, HPCAL1, TSPAN3, PIR, GPR84, CDA, PLIN2, SMARCA5, LILRB4, MS4A6A, PSTPIP2, PAPSS2, TKTL1, DYSF, LRCH4, MYO1E, SLC25A37, HIF1A, DYNLT5, TSC22D1, TSPAN33, CCNA1, INTS6L, HNF1B, TGFA, CASS4, SULF2, ITGAM, CD1C, NCOR2, ALOX5, LRRC25, TREM1, TRAK1, MELTF, CD300LF, MYEOV, CYP24A1, HMGB2, ORM1, VAV1, NCOA2, CAMP, GPR35, TMCO6, FCER2, NRIP1, DNASE2, METRNL, FUCA1, MAPK13, NCK2, DHRS9, ICOSLG, CA2, CDKN2B, TNFRSF18

Column: srep40599-s3.xls-VitD_E_c-Genes_significantly_regulated_by_vitD_during_E_coli_challenge
Caption: Supplementary Dataset 2
Genes (342): IL20, HRH2, P2RY2, SASH3, BMP6, NCKAP1L, NLRC4, SRGN, ADAM19, NCKAP5L, HS6ST1, HPSE, GK5, IL36RN, INF2, EXTL3, ADARB1, SSH2, SGK1, CUEDC2, ZNF319, MAF, TTC39A, LAIR1, ITGAM, USB1, PHF21A, CCL19, ITGAV, ORM2, NLN, TFRC, PHF10, LAMB3, UBAC2, EGR2, SMYD5, BMPR2, SEMA4C, VARS1, TMEM255A, MXD1, IRAK1, TNFSF14, SPIN1, TGM2, AP1S1, ASAP2, RIPK3, MMP7, GMPR, APOBEC3A, MYPOP, PLAT, STEAP3, PHLDA1, CD83, B3GNT2, CA2, SFMBT2, F3, CKB, WNT5B, PHACTR1, COL7A1, LRRC8A, NR1D1, NDUFA2, PRR16, GCKR, GPR68, GRWD1, LMNA, MARCHF1, SH3PXD2B, DDX28, CRIM1, PAPSS2, GTF3C6, NRP1, NFKBID, CCM2L, EBI3, MMP1, LONRF3, CEBPA, STOM, FBP1, TKTL1, SEMA4B, PI3, HK2, SERPINB7, LRG1, TRIM38, ETV3L, CSF1R, RASA2, MN1, DYSF, SGPP2, DENND10, SEMA6B, RHOF, CDA, CCDC69, SRA1, PMEPA1, ZSWIM6, HAMP, CYP27A1, SLC11A1, CCL3, FNDC4, MUCL1, DENND4A, SLC16A7, PDCD1LG2, HEY1, CYP19A1, CYTH4, STEAP4, XKR8, BMP2K, USF1, TNFSF9, FFAR2, PNMA1, DUSP4, SLC2A3, EDN1, CCL3L3, PKD2, PLEKHM3, ZNF385A, NEURL3, ETS1, PLIN3, NCR3LG1, SH2D3C, HHLA2, SLC25A19, MGAT4A, CCL18, TFPI2, P2RX7, SPATA13, NID1, PCNX1, CLMN, SLC49A4, LRP12, CXCL2, FSCN1, FLOT2, TUBA1A, GEM, PTPN1, CCL1, MARCHF2, SPTBN5, TMCC1, MILR1, CCL7, SULF2, APBB3, EPAS1, FOSL2, IL6, LILRB4, GJB2, HMOX1, TSPAN33, PIR, SPINK1, GCLC, SIAH2, CLASP1, VMO1, CD300C, AMIGO2, CIMAP1B, FAM20A, DRAM2, TMEM54, HBEGF, MAPK13, SEMA7A, CD300E, OSGIN1, FGD3, MELTF, IRF8, TNFRSF4, PTGES, UBXN2B, NHERF1, CCL8, CDK4, FCGR1A, OSM, MARCO, MAFF, POLR3D, ZBTB10, TRAF4, CCDC28A, NKX3-1, NOD2, LAD1, TTC32, TSPAN3, SESN2, P2RY6, CXCL1, TRAK1, TNFRSF9, PCID2, ELK3, ABHD17C, MCUB, ACTR1B, PPRC1, MMP10, NQO1, ACSS2, STK24, HSD17B11, MIDEAS, SNX20, WDR4, KIFC3, NIPA1, CLEC2D, SLC37A2, ORM1, RAB20, MYO1F, DENND3, TTLL4, IL23A, MDFIC, LRRC25, EFL1, CDKN2B, CSF2, ADCK2, TNS3, ANGPTL4, ATP1B1, CYP24A1, ARHGAP18, MRPL15, EHD4, MCTP2, TOMM40L, PINK1, B3GNT7, SEMA4D, CD14, IL1A, IL36G, CEMIP, ACVR1B, NSMF, PDPN, TNF, MSL3, FFAR3, GLUL, ADIRF, SYN1, OSGIN2, SEMA3C, TPST1, NRIP1, DNASE2, CCL24, PECAM1, PHC2, LOC102723996, SLC16A6, APBB1IP, IRS2, DOK3, NR4A2, LMO2, PTEN, PPP1R3D, ABCE1, FYB1, VCAN, TNFRSF18, GJA3, THBD, MCEMP1, ENPP4, CLEC12A, OLR1, QSOX1, PDE4A, THEMIS2, PITPNC1, AEN, LTA, RGS2, CFAP46, APOBEC3B, CAMP, MMP19, SMPDL3A, PDE4D, AKR1A1, NIPAL4, CD163, SLC2A14, DEFB1, ESF1, SLC16A10, LRP1, GPCPD1, CSF3, IL1RAP, NEK6, ENTPD7, NDE1, SYK, CTSB, NRARP, VAMP5, CHSY1, CDK5RAP2, ALOX5, FCGR3A, BCL2L1, PDE6D, CD93, SIGLEC10, IL12B, CTDSP2, TREM1, MAPK7

Column: srep40599-s3.xls-VitD_E_c-Unnamed_1
Caption: Supplementary Dataset 2
Genes (341): SLC16A10, TNFRSF4, CRIM1, TMEM54, ABHD17C, IRS2, DENND3, IL23A, PPRC1, PECAM1, RAB20, PDE4D, CD300C, NR4A2, B3GNT2, HBEGF, NDE1, ZNF385A, GLUL, FFAR2, DUSP4, TRAK1, CCDC69, PAPSS2, SESN2, SYK, MCEMP1, SEMA4C, ETV3L, GMPR, NRP1, IL1A, TUBA1A, TMEM255A, STOM, SMYD5, SPIN1, PCNX1, DDX28, NSMF, FGD3, NEK6, IRAK1, MAF, ADAM19, GTF3C6, PTGES, CDA, CIMAP1B, DYSF, P2RX7, CEBPA, SLC37A2, TTLL4, CA2, APBB3, MARCHF1, NEURL3, CLEC2D, MXD1, CCL8, PLAT, OSGIN2, TTC32, PDE6D, SPTBN5, SGK1, CCL7, GPCPD1, SH3PXD2B, NCKAP1L, TNS3, ENTPD7, FFAR3, RGS2, CCL1, DEFB1, CCL18, TOMM40L, PDE4A, IL1RAP, CCM2L, VCAN, CHSY1, PNMA1, PHACTR1, MYPOP, MUCL1, SEMA6B, MCTP2, IL36G, NHERF1, DENND10, MAPK7, STK24, POLR3D, THEMIS2, TTC39A, SLC25A19, ITGAV, SPATA13, LRP1, GEM, APOBEC3B, MILR1, MMP7, CYP27A1, CCL19, MSL3, PITPNC1, SLC49A4, TNFRSF9, NFKBID, CEMIP, CCDC28A, SULF2, SEMA4D, FLOT2, CKB, TKTL1, LMO2, SEMA7A, WNT5B, FOSL2, SMPDL3A, CD300E, CCL3L3, VAMP5, GJB2, ICOSLG, ITGAM, GK5, NQO1, CCL24, ESF1, BMP2K, PHC2, ADIRF, LRRC25, INF2, GRWD1, MGAT4A, CXCL1, IRF8, DOK3, HAMP, GJA3, FSCN1, SERPINB7, MMP19, ACSS2, FNDC4, SLC2A14, SLC11A1, PLIN3, SLC2A3, LILRB4, TNFRSF18, ADARB1, NCR3LG1, MDFIC, NDUFA2, SRGN, P2RY6, CUEDC2, EGR2, ANGPTL4, BMPR2, MARCO, AEN, LRRC8A, USB1, EBI3, OSM, EXTL3, GPR68, SH2D3C, OLR1, PINK1, BCL2L1, TFRC, CLMN, HS6ST1, RIPK3, DRAM2, LRP12, AMIGO2, FYB1, LAIR1, KIFC3, CCL3, BMP6, PLEKHM3, EDN1, NRARP, PHF21A, ELK3, CTSB, AP1S1, THBD, ACTR1B, TNF, RHOF, CDK4, APBB1IP, ACVR1B, CYP24A1, STEAP3, MARCHF2, HK2, LAMB3, CDKN2B, STEAP4, VMO1, IL36RN, P2RY2, LMNA, SEMA3C, LONRF3, HPSE, EPAS1, SRA1, PRR16, ABCE1, CFAP46, ENPP4, ZSWIM6, TRIM38, TNFSF9, CSF2, CXCL2, MMP10, SGPP2, SNX20, CD14, B3GNT7, PDCD1LG2, IL6, MYO1F, USF1, SPINK1, MMP1, NLN, TSPAN3, GCKR, HEY1, TMCC1, MAFF, ORM1, NIPAL4, TPST1, CYP19A1, SLC16A6, IL20, TSPAN33, HRH2, CD93, RASA2, IL12B, SSH2, ASAP2, NKX3-1, APOBEC3A, NID1, NOD2, MIDEAS, TNFSF14, ORM2, XKR8, LAD1, MRPL15, CSF3, HSD17B11, CTDSP2, PPP1R3D, PTEN, SIAH2, ATP1B1, PTPN1, NIPA1, CAMP, ADCK2, HHLA2, PDPN, PI3, TFPI2, ZNF319, WDR4, PIR, MELTF, ALOX5, SIGLEC10, AKR1A1, UBAC2, CYTH4, TREM1, UBXN2B, PMEPA1, HMOX1, PHF10, NLRC4, LTA, MAPK13, ETS1, TGM2, SEMA4B, ZBTB10, CD163, CD83, MN1, VARS1, DENND4A, NCKAP5L, CLASP1, EHD4, SYN1, DNASE2, F3, CDK5RAP2, FBP1, PHLDA1, PKD2, CSF1R, FCGR3A, GCLC, QSOX1, SASH3, CLEC12A, COL7A1, MCUB, FAM20A, NR1D1, ARHGAP18, NRIP1, SFMBT2, FCGR1A, TRAF4, PCID2, OSGIN1, SLC16A7, LRG1
